Source: Rummagene, which extracts columns of genes from supplementary tables. Genes are given as human symbols even where the study used another organism, and not in the table's order.

Genes (80): UGCG RPS28 RRM1 PLK2 BIRC3 UGT2B7 SERPINE2 RPS19 PALM2AKAP2 CLIC1 S100A6 RPL27A STMN1 CD63 CRYAB PAX8 HSP90AA1 FTL PHLDA1 MT-CYB FTH1 ANXA2 AMIGO2 RRM2 EEF2 ARHGAP29 VCAM1 PLAU RPL10A SERPINE1 ARL4C HMGA2 EEF1A1 TMSB4X SUZ12 ITGA3 RPL18A CLDN1 DCBLD2 GAPDH KLF6 HIPK2 CNDP2 RPL26 RPS18 CCNE2 EIF4B DUSP5 DEK RPL10 FN1 CBX5 RPS8 MT1E RPL37 SMC2 PKM CAPG KRT8 FHL2 RPL13A RPL13 SPP1 SLCO4A1 NIBAN2 CSTB RPL14 RPS2 TMSB10 NDRG1 TMPO RND3 RPS14 CDK1 KCNJ15 KRT19 ZFP36L1 MKI67 CD44 AHNAK
Column: jvi.01394-25-s0002.xlsx-TableS2-Table_S2_Genes_involved_in_BKPyV_replication

Paper: PMC12645914
